Paper: PMC8287635
Source: Rummagene, which extracts columns of genes from supplementary tables. Genes are given as human symbols even where the study used another organism, and not in the table's order.

Column: Table_1.xlsx-immune_response-Gene_list_for_the_GO_term_of_immune_response
Caption: Click here for additional data file
Genes (38): ACKR2, ADAMDEC1, AIM2, CCL5, CCR5, CD274, CD8A, CD8B, CIITA, CNR2, CTSS, CXCL10, CXCL13, CXCL9, DEFB4A, FCGR1A, FCGR2C, FCGR3A, FCGR3B, GBP2, GBP6, GPR65, GZMA, GZMH, HLA-DRA, HRH2, IL18RAP, IL2RA, IRF8, LCP2, OAS2, OAS3, PTAFR, SERPINB9, TLR10, TLR2, TNFSF8, TRIM22
